Source: Rummagene, which extracts columns of genes from supplementary tables. Genes are given as human symbols even where the study used another organism, and not in the table's order.

Genes (14): ACTB, ANKRD1, CCN1, CCN2, DLL4, ENG, GAPDH, HPRT1, ID1, ID3, LFNG, NRARP, SMAD6, UNC5B
Column: elife-31037-supp3.docx-0-Target
Caption: **Supplementary file 3**  List of the TaqMan primers (Applied Biosystems) used

Genes (11): DLL4, GAPDH, HES1, HEY1, HPRT1, ID1, ID3, LFNG, NRARP, SMAD6, UNC5B
Column: elife-31037-fig7-data1.xls-FIgure_7F-Unnamed_2
Caption: Values for quantification of number of sprouts (Figure 7C) and branching frequency (Figure 7D) in Taz iEC-GOF mice and controls.RT-PCR values of YAP and TAZ gain of function (Figure 7E) and loss of function (Figure 7F) HUVECs for Notch and BMP genes. Values for quantification of pSMAD1/5/8 staining in P6 retinas of YapTaz iEC-KO (Figure 7K)

Genes (6): ANKRD1, CCN1, CCN2, GAPDH, HPRT1, ID1
Column: elife-31037-fig7-data1.xls-FIgure_7F-Unnamed_10

Paper: PMC5814147
